Source: Rummagene, which extracts columns of genes from supplementary tables. Genes are given as human symbols even where the study used another organism, and not in the table's order.

Genes (26): TRMT6 VIRMA METTL3 ADAR ZC3H13 CPSF4 METTL14 WTAP PABPN1 CLP1 CPSF1 ADARB2 RBM15B TRMT10C PCF11 ADARB1 CSTF2 TRMT61A RBM15 NUDT21 CSTF1 CPSF3 TRMT61B CFI CPSF2 CSTF3
Column: 41598_2022_14539_MOESM2_ESM.docx-0-Writer
Caption: Supplementary Table 1

Paper: PMC9206649
